Paper: PMC10315372
Source: Rummagene, which extracts columns of genes from supplementary tables. Genes are given as human symbols even where the study used another organism, and not in the table's order.

Column: 41392_2023_1500_MOESM1_ESM.docx-0-Row_names; 41392_2023_1500_MOESM1_ESM.docx-0-ensembl_ID
Caption: (TRAIL, Camptothecin, Doxorubicin) suggests that it is a widespread phenomenon (Fig. 1a, Supplementary Fig. **S1**)  Supplenetary Material
Genes (207): HMGA2, RASGRP1, PRAG1, TNFAIP6, STX11, AREG, TINAGL1, TOR4A, ARL4C, CCNYL1, NGF, HTR1D, TNFRSF10A, PADI1, ZSWIM4, POPDC3, SPRY4, F3, ITGA2, IRS1, NOCT, AFAP1L1, VEGFC, KIAA0040, ETV4, PTGES, ERRFI1, PTGER4, ABLIM3, HYI, TMEM156, DUSP4, SERPINB8, SYNE3, TNFRSF12A, RHEBL1, GNG11, ZNF41, CCND1, ARHGEF5, FOXL1, JAG1, TGFA, CXCL1, PRDM1, OASL, TRANK1, IL4R, TRIB2, PLAT, SMOX, MRAP2, C3, PPP1R3B, SDR16C5, GLRX, SHROOM3, DUSP6, RIGI, ENC1, TLR4, PDP1, STING1, PTGS1, DUSP23, COX6B2, SLC1A3, NT5E, SH2B3, RGS16, PLPP3, TGFBR2, THBS1, STAMBPL1, FGFR1, EMILIN2, ZNF774, ANKRD1, SPRED2, FOSB, PI3, FST, IL7R, HBEGF, CITED4, FOS, CHAC1, MEAK7, TMEM37, SPATA2L, ETV5, PLAUR, C6orf141, TNFSF15, CORO1A, FOSL1, DACT1, KLRC3, GATA6, ADM2, NFATC1, RAET1E, HAS2, MAFF, TNFRSF1B, TMEM154, FOXO1, ITGB3, IL17RD, MCL1, CXCL2, NKX3-1, SLC26A2, CLDN1, DDIAS, RGS2, FRMD6, SDC4, DCLK1, CASP4, PHLDA2, EPHA2, GPR3, GBX2, LETM2, BMP4, IRAK2, GNG2, PLAU, NFE2L3, SLC16A6, PKP2, EPAS1, XK, PHLDA1, TMEM52B, PTGS2, CREM, AFAP1L2, OAS1, ZNF217, LONRF3, IL6, BHLHE41, PKIA, HES1, TCIM, STEAP1, MMD, LAMP3, UBASH3B, LGR6, CMTM3, PLK3, CAPRIN2, CYSRT1, ARID5A, ANGPTL4, SLC37A3, TPBG, KCNK2, IFIT2, UNC13A, DUSP5, PLEK2, SPRY2, ULBP3, RAB3B, EREG, PTX3, FZD8, RELB, TFPI2, SNAPC1, ANTXR2, ICAM1, AMIGO2, FCMR, CCN3, CXCL8, SERTAD4, PRSS23, STK17A, RGL2, SLFN5, MICAL2, EDNRA, PLK2, TNFRSF21, SAT1, AHR, SH3TC2, PTPRR, LANCL3, DKK1, NEDD9, DRAM1, RAPGEF3, IER3, ARHGDIB, ETV1, CCN2, POLR1G, JUN, ITGA4, LAMC2, SMAGP

Column: 41392_2023_1500_MOESM1_ESM.docx-1-Gene_name; 41392_2023_1500_MOESM1_ESM.docx-1-Row_names
Caption: (TRAIL, Camptothecin, Doxorubicin) suggests that it is a widespread phenomenon (Fig. 1a, Supplementary Fig. **S1**)  Supplenetary Material
Genes (46): IER3, RGS16, SMOX, LGR6, PHLDA2, CXCL1, OAS1, RASGRP1, TOR4A, ICAM1, FOSB, XK, FZD8, FOXO1, TNFRSF1B, NT5E, IL4R, POLR1G, IRS1, GATA6, UNC13A, STX11, CXCL2, SHROOM3, PLAU, IL6, CXCL8, RELB, NFATC1, DUSP23, FOXL1, PKP2, KIAA0040, NKX3-1, IRAK2, FOS, PRAG1, ENC1, JAG1, JUN, LONRF3, TNFSF15, KLRC3, ANGPTL4, SAT1, DUSP4

Column: 41392_2023_1500_MOESM1_ESM.docx-2-Gene_name; 41392_2023_1500_MOESM1_ESM.docx-2-Row_names
Caption: (TRAIL, Camptothecin, Doxorubicin) suggests that it is a widespread phenomenon (Fig. 1a, Supplementary Fig. **S1**)  Supplenetary Material
Genes (31): AMIGO2, CMTM3, RGS2, F3, SH3TC2, ANKRD1, PPP1R3B, HTR1D, NGF, STK17A, FST, ITGB3, ITGA4, SLC16A6, ANTXR2, EREG, MICAL2, PADI1, SH2B3, PRDM1, FRMD6, STEAP1, NEDD9, CASP4, ERRFI1, C6orf141, SLC1A3, ABLIM3, POPDC3, PTPRR, DDIAS
